Paper: PMC4554345
Gene lists read by software from the paper's tables and supplementary files (Rummagene). Names were converted to human gene symbols, whatever the organism studied; row order is not kept.

Column: v1.xml-Table_2-Synaptic_Plasticity_Genes
Genes (35): CEBPB, RGS2, GRM5, GRIN2B, EGR1, NTF4, KLF10, PPP2CA, NGFR, TNF, GRM3, GRM7, RELA, EGR2, GRIA1, GRM4, BDNF, GRIA3, NGF, EGR3, GRIN2C, PRKCA, KIF17, ADCY1, SYNPO, JUNB, NFKBIB, SIRT1, GRIN2D, CAMK2G, EGR4, AKT1, RAB3A, GRIN1, GABRA5

Column: v1.xml-Table_3-SynapticPlasticityGenes
Genes (5): NFKB1, TIMP1, NCAM1, RHEB, CREM
